Paper: PMC7528703
Gene lists read by software from the paper's tables and supplementary files (Rummagene). Names were converted to human gene symbols, whatever the organism studied; row order is not kept.

Column: supp_gad.339978.120_Supplemental_Table_S1.xlsx-RT-PCR_primerst-Target_gene
Caption: Supplemental Material
Genes (8): SOX1, SMARCB1, PAX6, GAPDH, MAP2, NANOG, DCX, NES
